Paper: PMC2561210
Source: Rummagene, which extracts columns of genes from supplementary tables. Genes are given as human symbols even where the study used another organism, and not in the table's order.

Column: v1.xml-Table_1-Gene_symbol
Genes (9): CDH3, CEMIP, DEFA6, FZD3, LCN2, MSX2, PCSK1, SLCO1B3, TACSTD2

Column: v1.xml-Table_1-Gene_symbol_1
Genes (9): ACKR1, C3, CCL19, CCL21, CR2, CXCL13, FBLN1, MYL9, PYY
